Source: Rummagene, which extracts columns of genes from supplementary tables. Genes are given as human symbols even where the study used another organism, and not in the table's order.

Genes (10): ANAPC2, ARHGEF12, CIC, HCN1, KIF1B, LRP8, NAA15, RELN, SPTBN1, STXBP1
Column: HUMU2024-9692863.nxml-Table_2-Gene

Genes (6): ADAMTS18, KDR, PGLS, RPL31, STAB1, TMEM86A
Column: HUMU2024-9692863.nxml-Table_3-Gene

Paper: PMC11918988
